Paper: PMC12901304
Gene lists read by software from the paper's tables and supplementary files (Rummagene). Names were converted to human gene symbols, whatever the organism studied; row order is not kept.

Column: 42003_2025_9343_MOESM2_ESM.pdf-7-Unnamed_4
Genes (5): IRF1 IRF3 IRF7 IRF8 IRF9
